Paper: PMC11582885
Gene lists read by software from the paper's tables and supplementary files (Rummagene). Names were converted to human gene symbols, whatever the organism studied; row order is not kept.

Column: vdae183_suppl_supplementary_materials.docx-1-gene
Genes (18): FGF11, ARNT2, TLX1, FLNC, PAX3, MAPK9, PRDM1, PITX2, CLCF1, TSPAN7, CDK6, NRAS, FGF7, PTPRR, NF1, CAMK2B, CCR7, BMP4

Column: vdae183_suppl_supplementary_materials.docx-2-gene
Genes (11): AKT1, CCND1, ZEB1, AR, CDK6, CREBBP, BCL2L1, IGF1R, BCL2, MYC, SNAI1
